Gene lists read by software from the paper's tables and supplementary files (Rummagene). Names were converted to human gene symbols, whatever the organism studied; row order is not kept.

Genes (573): A2ML1, ABCA13, ACP3, ACSL3, ADAM19, ADAMTS14, ADAP2, ADH7, AFG1L, AGR2, AHNAK2, AJUBA, AKR1B15, ALDH1A1, ALDOC, ALOX15B, ALOX5, ALOX5AP, ALPG, ANGPT2, ANKRD53, ANXA2R, AOC1, APLN, APOBEC3B, APOBEC3G, APOBEC3H, ARFGAP3, ARHGAP18, ARHGEF37, ARHGEF6, ARL6IP4, ARPIN, ARSI, ASB16, ASPDH, ASRGL1, ATP10B, ATP13A5, AVIL, BAIAP2L2, BCL2L14, BCL3, BEND3, BEST1, BEST4, BGN, BHLHE41, BIRC7, BMP3, BNIP5, BORCS8-MEF2B, BTBD18, C14orf93, C1GALT1, C1QTNF3, C1orf116, C1orf74, C20orf204, C22orf23, CA12, CA7, CACNA1A, CACNG6, CALML3, CARMIL2, CASP14, CBS, CCDC121, CCDC166, CCDC33, CCDC71, CCDC80, CCN5, CCR3, CD177, CD274, CD300LB, CD5, CD70, CDIP1, CDK7, CDKN2B, CDKN2D, CEACAM5, CEACAM7, CEL, CEP112, CES1, CFAP157, CFI, CFP, CH25H, CHN1, CHP2, CHRNA2, CHRNE, CHRNG, CHST7, CIB3, CIMAP1C, CKB, CKLF, CLBA1, CLCA4, CLCN1, CLDN2, CLEC2B, CLK3, CLP1, CLTRN, CMTM8, CNNM1, CNTF, COA7, COL1A2, COL2A1, COX20, CPA4, CRACDL, CRX, CRYBA4, CRYGS, CSF1R, CST2, CTSS, CWH43, CXCL14, CXCR2, CYB561D1, CYP26A1, CYP2D6, DAPL1, DEFB1, DEFB4A, DGCR8, DISP2, DLG2, DNASE1L2, DNASE1L3, DOCK10, DOCK8, DPEP1, DPF3, DRP2, DSC1, DSG1, DSG4, DST, DUSP19, DUSP7, EFCAB13, EGFL6, ELAPOR2, ELAVL3, ELFN2, ELMOD1, EN2, ENDOU, EPPK1, ESR2, ESX1, EVA1C, EXTL1, EYA2, FABP4, FABP6, FAM107B, FAM156A, FAM168B, FAM209B, FAM221A, FAM24B, FAM25C, FBN3, FDCSP, FDFT1, FLG, FLT3LG, FMO1, FMO2, FMO3, FMO4, FOSB, FOXE1, FOXN1, FRS3, FSCN2, FSTL4, FTCD, FUS, FXYD7, FYB1, GABRG2, GADD45G, GALM, GALNT12, GATA5, GBP2, GBP5, GDPD2, GFI1, GGT6, GIMAP1, GJB6, GKAP1, GLIS2, GOLGA8G, GP6, GPAM, GPR15LG, GPRC5B, GPRIN2, GPX3, GREP1, GRIK1, GRIK2, GRIN3B, H2BC18, HAL, HAND1, HHEX, HLA-G, HMCN2, HMGB2, HNF4G, HOXA9, HOXC8, HOXD1, HRK, HRNR, HSD11B1, HSD17B11, HSH2D, HSPA12B, HSPA1L, HSPB3, HTRA1, ICA1, IDO1, IGFBP2, IGSF1, IGSF9B, IKZF3, IL16, ILDR1, INHBA, IQANK1, ISCA2, ISLR, ISLR2, ITLN2, IVL, JRK, KANK4, KCND3, KCNIP3, KCNJ11, KCNMA1, KCNN1, KIRREL1, KLHDC7A, KLK6, KRABD2, KRT1, KRT14, KRT16, KRT20, KRT3, KRT4, KRT6A, KRT6C, KRT76, KRT77, KRT9, KSR2, LAMA4, LCN2, LGALS2, LGALS9C, LHB, LHX2, LMO1, LMO2, LOXL4, LPIN1, LRG1, LRRC4, LTBP3, LY6G5B, LY6G6C, LYNX1, LYPD1, LYPD3, MAB21L4, MAK, MAOB, MAP1A, MAPK15, MARS2, MAST1, MEFV, MEGF11, MEGF8, MEX3B, MFAP3L, MFAP4, MICB, MILR1, MMACHC, MMP1, MNMIP1, MPIG6B, MRM2, MROH8, MSTO1, MT-ATP6, MT-CO2, MT-CO3, MT-ND5, MT-ND6, MUC16, MUC5B, MXRA5, MXRA8, MYB, MYH3, NAPSA, NDUFA13, NEK5, NEUROD2, NFKBIZ, NGF, NKX1-2, NLRP10, NLRP12, NOS1, NOTCH3, NOVA1, NPY4R, NR0B2, NR5A2, NSG1, NTN3, NTNG1, NTNG2, NUPR1, OAS1, OLFM2, OLFML2A, OR10H5, OR10S1, PALD1, PARS2, PCBP3, PCDH9, PCDHB13, PCK1, PCYT1B, PDGFD, PEDS1, PFKFB2, PGA3, PGAM4, PGBD2, PGBDF, PIGR, PINLYP, PITPNM3, PITX3, PLA2G10, PLA2G4E, PLA2G4F, PLA2G5, PLAC9, PLAT, PLCB1, PLCH1, PLCL1, PLD4, PLIN4, PLPP3, PLXNB3, PODNL1, POU2AF3, PRELP, PRMT8, PROSER2, PRPH, PRR15, PRRT2, PRSS22, PRUNE2, PSTPIP1, PTEN, PTGES, PTHLH, PTP4A1, PTPRE, RAB17, RAB7B, RAET1E, RARB, RASSF10, RASSF2, RBBP8NL, RBFOX3, RBM15B, RCAN1, RDH12, REEP1, RFX4, RGCC, RGS16, RIMS3, RIPK2, RNF103-CHMP3, RNF32, RNFT2, RPE65, RPL22L1, RPL36A, RPS6KL1, RPTN, RPUSD2, RUMY2, RUNDC3B, S100A1, S100A7A, S100A8, SAA2-SAA4, SARNP, SBSN, SCEL, SCNN1A, SCNN1G, SCUBE2, SEC14L3, SEC14L5, SERF1B, SERPINB1, SERPINB12, SERPINF1, SFTPA1, SGK1, SGPP2, SGTB, SH2D5, SH3RF3, SHC2, SHC4, SIPA1L2, SIX2, SLC13A4, SLC16A1, SLC16A7, SLC1A2, SLC22A31, SLC25A47, SLC30A3, SLC35G3, SLC41A2, SLC5A10, SLC5A2, SLC5A5, SLC6A20, SLC7A11, SLC7A4, SLC9A3, SLFNL1, SLIT1, SLURP1, SMIM11, SMIM5, SNAI2, SNTG1, SOBP, SPDYE1, SPDYE2, SPDYE6, SPRN, SPRR1A, SPRR5, SPRY2, SPTBN5, SRPX2, SSPN, ST18, STAT4, STBD1, STK39, STRA6, SULT2B1, SUSD2, SYNC, SYNDIG1L, SYNPO2L, SYT1, SYT17, SYTL2, TAS2R14, TBC1D1, TBX4, TCF23, TEKT3, TFAP2D, THEM5, TIFA, TIGD3, TINAGL1, TLN2, TMEM156, TMEM176A, TMEM177, TMEM190, TMIGD1, TMPPE, TMPRSS13, TMPRSS9, TNFAIP2, TNFRSF18, TNNI1, TNNT2, TOMM5, TPK1, TRAF3IP3, TRIB1, TRIM31, TRIM6, TRIP10, TRMT5, TRMT9B, TRPV3, TSPAN11, TSPO2, TSSK4, TTC34, TTLL7, TTN, TTPAL, TUBA4B, TUBB1, TUBB6, TWIST2, TXK, UBAP1, UBAP1L, UBC, UGT1A4, UGT1A5, UMPS, UNC119B, USH1G, USP3, VNN1, VSX2, WNT11, WNT16, ZFP30, ZMYND10, ZNF155, ZNF200, ZNF277, ZNF302, ZNF416, ZNF543, ZNF557, ZNF587B, ZNF649, ZNF79, ZNF814, ZNF860, ZNF90
Column: aging-16-205749-s007.xlsx-Sheet1-Unnamed_1

Genes (707): AAR2, AASS, ABCC10, ABHD15, ABHD4, ABT1, ACLY, ACSL5, ACTR3C, ADA2, ADAMTSL5, ADD3, ADGRF4, ADPRS, AGO1, AK9, ALDH1B1, ALKBH2, ALKBH4, ALOX12B, AMIGO2, ANAPC10, ANKRD36C, ANKRD52, ANXA9, AOX1, AP5B1, AP5S1, APOLD1, APPL1, ARFGEF2, ARG2, ARHGAP24, ARHGAP25, ARHGAP26, ARHGAP29, ARL4D, ARNT2, ARSK, ASPRV1, ATAD3B, ATAD5, ATOSA, ATP5ME, ATPSCKMT, ATXN10, AUH, B4GALT4, BAG5, BAHCC1, BET1, BLCAP, BLTP2, BLTP3B, BNIP3, BORA, BORCS8, BTG3, BTN2A1, BYSL, C14orf119, C17orf67, C19orf25, C19orf47, C1QTNF12, C1orf174, C1orf210, C1orf216, C2CD4C, C2orf42, C3, C8orf58, C9orf40, C9orf85, CAD, CALB2, CAMK2B, CAMK2G, CAMK4, CAMLG, CAPN14, CASP9, CBX5, CBX6, CCDC3, CCDC61, CCDC78, CCN1, CCNK, CDC25B, CDC42EP5, CDH8, CDK19, CDS1, CENPB, CENPW, CEP70, CES4A, CFH, CGB7, CHD9, CHMP6, CHST11, CHTF8, CKMT1A, CLCN6, CLDN12, CLINT1, CLK2, CLMN, CLN6, CLSPN, CLTCL1, CMTM6, CNNM2, CNNM4, CNOT4, CNTNAP3C, COA4, COG8, COL4A4, COL5A3, COL7A1, CPLANE2, CPSF6, CREG2, CRTC2, CSGALNACT2, CSRNP1, CSTF2T, CTC1, CTDSP1, CTTNBP2NL, CXADR, CYBC1, CYP2S1, CYREN, DAPP1, DBNL, DDTL, DDX17, DDX56, DENND1B, DENND1C, DHCR7, DHDH, DHODH, DHRS1, DHX34, DKC1, DLL4, DMD, DNAJB9, DNAJC14, DNASE1, DOCK4, DOLK, DSE, ECM1, EDNRA, EEF1AKMT4, EEF2KMT, EFCAB14, EGR2, EIF1B, EIF2A, EIF3C, EIF4A2, EIF5AL1, ELAVL2, ELK3, ELOVL4, EMC2, EMG1, ENTPD8, EPC1, ERBIN, ERCC6, ERG28, ESCO1, EXOC8, EXOSC2, EXOSC6, FADD, FAM133B, FAM13B, FAM171B, FAM89B, FAM8A1, FARSA, FAT1, FAXDC2, FBN2, FBXL18, FBXL5, FBXO41, FEN1, FGF19, FIZ1, FNDC3A, FOXRED2, FRMD3, FRMD8, FTSJ3, FUT2, FZD2, GABARAP, GABARAPL1, GAD1, GALR2, GATAD1, GATD1, GBP3, GCH1, GCLM, GEM, GEMIN4, GEMIN7, GEN1, GHDC, GIGYF1, GINS1, GOLGA8A, GPR137B, GPR37, GPRASP2, GPRC5C, GPT, GPX8, GRAMD1C, GRB14, GRK4, GSDMC, GTPBP2, GULP1, H1-10, H2AC25, HAPLN3, HAS3, HCFC1, HDGFL3, HERC2, HEY1, HFE, HIF1AN, HMMR, HMOX1, HMSD, HNRNPDL, HNRNPM, HNRNPUL2, HOXA10, HOXA4, HOXD9, HPS3, HSD17B12, HSP90AA1, HSPA8, HSPH1, HYAL1, IDH1, IDI1, IDS, IFRD2, IGSF11, IL7, INPP4B, INTS1, IQCB1, IQCC, IRGQ, IRS1, IRX1, ITGA2, ITGA6, JCAD, JMJD4, KATNBL1, KCNJ14, KCTD15, KCTD17, KIZ, KLHL2, KLK13, KLK14, KLRG2, KPTN, KTI12, KYAT1, LACTB, LAMA1, LBR, LCORL, LCP1, LDAF1, LDHA, LETMD1, LHFPL6, LIMA1, LIMK1, LIN7B, LIPA, LMBRD1, LPCAT4, LPXN, LRP11, LTBR, LTV1, LYSMD2, LYSMD4, MAD2L1BP, MAFF, MAGI3, MAK16, MAMDC2, MAP3K13, MAP3K6, MCEE, MCM3AP, MDFI, MDK, ME1, MED26, MED7, MET, MEX3C, MFAP5, MFNG, MFSD8, MIA2, MICALL1, MID2, MINPP1, MMD, MMP12, MMP13, MMP25, MOB3A, MON1A, MPC2, MPZL2, MRFAP1L1, MRM3, MRPL53, MST1, MST1R, MTERF4, MTHFSD, MTM1, MUC1, MUC20, MVD, MXI1, MYOM2, MZT1, NCEH1, NCF2, NDUFB1, NECTIN2, NEDD4L, NEO1, NEU3, NGFR, NIBAN1, NID2, NINL, NOL9, NOLC1, NOP16, NOP9, NOS1AP, NPC1, NR1D1, NR1D2, NRDE2, NRG4, NRP1, NTAQ1, NTN4, NUDT12, NUDT17, NUDT19, NXNL2, OAT, OBSCN, OPA3, ORMDL2, OSBPL9, OSGIN2, OSMR, OSR2, OXR1, P2RY11, P3H4, PAK1IP1, PAPPA, PARP16, PBX3, PCCA, PCSK9, PDGFA, PDLIM1, PER3, PES1, PFAS, PFDN4, PIR, PKN2, PKP2, PLA2G2A, PLAGL2, PLCD4, PLCH2, PLCXD1, PLEC, PLEKHA3, PLEKHF1, PLEKHH2, PLPP1, PNRC1, POC1B, POFUT3, POLK, POLR1C, POLR1D, POLR3K, POMGNT2, PPP1CC, PPP1R18, PPP3CC, PPRC1, PRELID2, PRKCH, PROB1, PRRT1, PRXL2A, PSD3, PSKH1, PSMB10, PSPN, PSTPIP2, PTCD1, PTK2, PTN, PTP4A2, PTPN12, PTPRK, PTPRR, PTPRZ1, PTRH2, PXK, PXMP4, PYGB, RAB26, RAB3D, RAB9A, RABGGTB, RAN, RANBP9, RASSF3, RBKS, RBM15, RBM45, RCOR3, RDH13, REPS2, RGS17, RHBDL1, RIOK3, RIPK1, RMC1, RNF13, RNF138, RNF149, RNF227, RP2, RPL17, RPL7L1, RPP38, RPS10, RSRC1, RTKN, RTKN2, RTL10, RTL6, SAA2, SAMD12, SARS2, SAT2, SBF1, SBF2, SCAPER, SCD5, SCN9A, SDCBP, SDR42E1, SELENOP, SEMA3A, SENP7, SERTAD3, SETDB2, SFT2D2, SFXN2, SGO1, SH3BP5L, SHOC1, SIDT1, SINHCAF, SIPA1L1, SLC11A2, SLC12A6, SLC15A3, SLC16A14, SLC22A17, SLC22A5, SLC25A40, SLC27A4, SLC35A5, SLC35B4, SLC35D2, SLC35E1, SLC37A2, SLC38A7, SLC39A2, SLC67A2, SLC71A1, SLMAP, SMAP1, SMCO4, SMPD3, SNAPC1, SNAPC2, SNAPC3, SNRNP35, SNX16, SORBS1, SOX4, SP140L, SP5, SPATA2, SPATS2L, SPICE1, SPINT1, SPTBN2, SQSTM1, SRGAP2C, SRI, SRRD, SRSF1, STARD3NL, STARD7, STEAP4, STK3, SUCO, SULF1, SURF6, SUV39H1, SWAP70, SYF2, SYNJ1, SYNRG, SYT5, SZT2, TAF1D, TAGLN, TANC1, TANGO2, TANK, TASP1, TBC1D15, TBC1D16, TBC1D23, TBC1D8, TBC1D9, TCAF2, TCEAL9, TEKTIP1, TERF2IP, TGM1, THAP7, THTPA, THUMPD2, TIRAP, TJP3, TLCD2, TLCD3A, TLK2, TLNRD1, TLR3, TMBIM1, TMEM115, TMEM167B, TMEM171, TMEM182, TMEM185A, TMEM186, TMEM200A, TMEM203, TMEM243, TMEM39A, TMEM40, TMEM41B, TMEM52, TMEM79, TMT1A, TNF, TNS4, TOB2, TONSL, TOPORS, TP53BP2, TP53I11, TP53RK, TPCN2, TPPP3, TPRA1, TRAFD1, TREX2, TRIM21, TRIM56, TRIQK, TRPC1, TRPV1, TRPV6, TSHZ2, TSPAN5, TTC33, TTC39C, TUBG1, TXNDC16, TYW2, TYW3, TYW5, UBALD1, UBE2B, UBE2D1, UBE2J1, UBIAD1, UBTD1, UBTF, UHRF1, UPK3B, USP22, USP31, VAPB, VEZT, VPS26C, WASL, WDCP, WDFY1, WDR35, WDR5, WDR53, WWC2, XBP1, YAE1, YAF2, YBX2, YJEFN3, YPEL3, ZBED1, ZBED11, ZBED2, ZBED4, ZBED8L, ZBTB42, ZBTB44, ZC3H10, ZCCHC3, ZCCHC7, ZDHHC11, ZFAND3, ZFTA, ZKSCAN1, ZNF106, ZNF2, ZNF202, ZNF25, ZNF264, ZNF268, ZNF324, ZNF408, ZNF445, ZNF473, ZNF512B, ZNF513, ZNF517, ZNF552, ZNF562, ZNF586, ZNF607, ZNF614, ZNF621, ZNF623, ZNF629, ZNF658, ZNF688, ZNF747, ZNF764, ZNF77, ZNF830, ZNF837, ZNF865, ZNRF1, ZNRF2, ZSWIM1, ZXDA
Column: aging-16-205749-s007.xlsx-Sheet1-Unnamed_2

Genes (469): ACAP1, ACP4, ACSS2, ADAMTS1, ADARB2, ADAT3, AEN, ALDH8A1, ALKAL2, ANKDD1B, AOAH, APCDD1L, AQP6, ASCL2, ASPG, ATF5, B3GALT6, B3GNT4, B3GNT7, BAAT, BCDIN3D, BCL2A1, BEND7, BHLHE40, BIRC3, BMF, BTBD16, C11orf96, C12orf76, C19orf33, C1orf162, C22orf15, C4BPB, CACNG8, CALHM3, CAND2, CARD18, CARD9, CASTOR1, CCDC89, CCL20, CCL26, CCL3L1, CCL4L2, CCNG1, CCSER2, CD3E, CDH16, CDH5, CDHR5, CFAP44, CHADL, CHMP1B, CHRNA10, CIROP, CITED2, CLDN17, CLDND2, COXFA4L3, CPEB3, CPNE5, CRCT1, CREBRF, CRYBB3, CSKMT, CSNK1G3, CSPG4, CX3CL1, CXCL8, CXCR1, CXorf49, CYB5R2, CYP11A1, CYP24A1, CYP3A5, CYRIA, DAPK1, DAPK2, DBF4, DBP, DCAKD, DDIT4, DDX28, DGKG, DHPS, DKK1, DLC1, DLEC1, DMBX1, DNAAF8, DPEP2NB, DPH2, DTX2, DUSP6, EDA, EDAR, EFNA3, EFNA5, EIF2AK3, ELAC1, ELF3, ELOVL5, ENTREP1, ERVMER34-1, ESM1, FAM111B, FAM117A, FAM131B, FAM174B, FAM222A, FAM25G, FBLL1, FBXO34, FEM1A, FERMT2, FGD4, FIGN, FJX1, FLRT3, FOLR1, FOLR3, FOSL1, FOXD4L1, FRMD4B, FST, FXYD3, FZD10, G0S2, GABRP, GAL3ST1, GAREM1, GAST, GATA3, GBP4, GCNA, GCNT3, GCOM1, GDF6, GIMAP2, GJA4, GJB4, GOLPH3L, GPBAR1, GPCPD1, GPER1, GPR50, GPR61, GPRASP1, GRAMD2B, GRB7, GRWD1, GSTT2, GZMH, GZMM, H2AC11, H2AC13, H2AC19, H2BC21, H2BC9, H3C2, H4C15, H4C4, H4C5, H4C8, HABP4, HBP1, HCAR2, HDAC9, HDIP1, HEY2, HMGCR, HMGCS1, HOXA3, HOXB1, HPS6, HSF2, HSPA6, ID3, IFI30, IFNE, IFNK, IFNL1, IFNL2, IFT70A, IGFL1, IKZF4, IL15, IL22RA1, IL24, IL36G, IL36RN, IL38, INSIG1, IQCN, IRAG1, ISG20, ITPRIP, JAZF1, JMJD1C, KCNB1, KCNS1, KCTD11, KCTD6, KDM6A, KIAA1755, KLB, KLHL24, KLK4, KRT23, KRT36, KRT6B, KRTAP13-2, KRTAP19-5, KRTDAP, LASP1NB, LCA5, LCE1C, LCE1F, LCE3A, LCE3D, LCE3E, LCMT2, LELP1, LGALS7, LGALS9B, LGI4, LHX1, LIPG, LIPH, LIPM, LNX1, LRRC4C, LRRN4, LTB, LYNX1-SLURP2, MAP3K8, MARCO, MED12L, MEIOSIN, METTL1, MICA, MLLT3, MMP10, MMP3, MMP9, MOCS3, MRGPRX3, MRGPRX4, MRPS17, MSC, MSH4, MSMO1, MSX1, MT-CO1, MT-ND2, MYO16, MYO1G, N4BP2L1, NACAD, NAV2, NCOA5, NECTIN4, NEURL3, NHLRC1, NNAT, NOL4L, NOP56, NPFFR1, NPR2, NPW, NRG2, NT5DC2, NXF1, OCLN, ODC1, OLFML3, ORAI3, OTOP3, OVOL2, PADI1, PAGE2B, PAMR1, PAQR8, PAX8, PAX9, PDE6G, PDK4, PELI2, PGBD4, PGLYRP2, PGM2L1, PHLDA3, PHLPP1, PI3, PIGW, PIK3IP1, PIM1, PKD1L2, PLAG1, PLIN1, PLIN5, PLPPR3, POLR1G, POLR3H, POPDC2, POU2AF1, PPM1H, PPP1R10, PRDM1, PRMT6, PROX1, PRPH2, PRR22, PRR9, PSG1, PSG4, PSG5, PSG6, PSG7, PSG9, PTCH2, PTGER1, PWWP3B, PYGM, RAB20, RAB3A, RAB44, RAD51AP2, RAET1L, RAPH1, RAPSN, RASSF5, RBMS3, RDH8, REM2, RGL1, RHCG, RHOF, RHOV, RHPN2, RIOX1, RNASE7, RNF151, RNF2, RNF39, RNF43, RORB, RP1L1, RUMY1, RUMY3, RUMY4, RUNX2, RYBP, S100A3, S1PR4, SAA4, SACK1C, SAMD8, SAMTOR, SBK1, SCARA5, SEMA4B, SERPINA6, SERPINB10, SFN, SH2D3C, SLAMF9, SLC10A1, SLC10A7, SLC16A11, SLC20A1, SLC25A34, SLC25A36, SLC26A9, SLC2A4, SLC35A1, SLC6A14, SLC6A8, SMAD3, SMNDC1, SNAI3, SNX32, SPANXN5, SPINK1, SPINK6, SPRR1B, SPRR2A, SPRR2B, SPRR2D, SPRR2E, SPRR2F, SPRR4, SQLE, STARD4, SYDE2, TAF11L11, TAS1R3, TBC1D10A, TCP11L2, TCTA, TEC, TEF, TESK2, TEX19, THEMIS2, TIAM1, TIGAR, TLR6, TMED6, TMEM121, TMEM185B, TMEM269, TMEM272, TMEM51, TMEM52B, TMEM88, TMEM95, TMTC2, TNFRSF10D, TNFRSF11B, TNFRSF1A, TNFRSF1B, TNFSF10, TNFSF9, TRIM11, TRMT10C, TRMT61A, TSC22D3, TSHZ3, TTC24, TTC9C, TTYH1, TUBA1C, TUBA4A, TUBB2B, TUBB4B, TULP1, TULP2, TWNK, UBE2O, UBE2W, UCP3, UFSP1, UGCG, UGT1A3, URB2, USP17L1, UVRAG, VPS37D, WDR38, WFDC12, WFDC5, WNT5B, WNT7B, YPEL2, ZBTB10, ZBTB18, ZDHHC1, ZFP3, ZHX2, ZMYM5, ZNF165, ZNF287, ZNF322, ZNF425, ZNF433, ZNF547, ZNF608, ZNF75A
Column: aging-16-205749-s007.xlsx-Sheet1-Unnamed_3

Genes (150): AFTPH, AIMP2, AKAP13, ARC, ARHGAP5, ARID4A, ARID4B, ARK2N, ARL5B, ARMC5, ATF2, ATP8B1, B3GNT2, BICRAL, BLNK, BMAL1, C14orf132, C15orf62, CAMK2A, CAVIN3, CCDC186, CDK17, CDR2, CDYL, CENPC, CEP170, CEP44, CHAC1, CHAC2, CLK4, CRY1, CYB561D2, DENND4C, DHRS9, DYRK2, EID2, ELF1, EMSY, EPB41, EXO5, EXOSC4, F8A1, FCHSD2, FGF17, FLI1, FOXJ1, FOXK2, FOXN2, FRK, FUT8, GNA13, GPATCH4, GZMB, H1-0, HCN3, HECA, HNRNPAB, IER5L, IGF2BP3, IL20, IL23A, INTS5, JADE3, JMY, KHDC4, KLF12, LCOR, LGR4, LNX2, LPAR3, LYSMD3, MAP3K5, MAPK6, MB21D2, MIER1, MN1, MRPL57, MRTO4, NAT1, NCK1, NCOA2, NIP7, PABIR1, PBDC1, PDE5A, PELI1, PHACTR2, PHF13, PHF21A, PHF3, PIH1D2, PIK3C2B, PIK3R3, PLCB2, PLLP, PNO1, PNPLA3, PODXL2, POLR2L, PPFIA4, PPP1R27, PPTC7, PRC1, PRDM10, RAB30, RAB8B, RAPGEF5, RBM47, REV1, RICTOR, RNF224, RNF38, RORA, RRP9, RSF1, RSPRY1, SASH1, SEC24A, SEC24B, SEC24D, SETMAR, SF3B4, SLC11A1, SLC25A30, SLC25A45, SLC2A3, SNRNP48, SPATA13, SPOPL, SRGAP2, SRM, TFPI2, TIMM8B, TLE4, TMEM161B, TMEM263, TMF1, TOE1, TP53I3, TRIM23, TRMT6, TSSC4, UBE2H, UQCC4, USP6NL, UTP3, WHAMM, ZNF181, ZNF189, ZNF8
Column: aging-16-205749-s007.xlsx-Sheet1-Unnamed_4

Genes (142): ABHD12B, ACSM3, ACTB, ADA, ADGRF1, ADM2, ADPRM, AK6, AMBRA1, ANKHD1, AREG, BNIP1, BTBD19, C2orf15, C6orf136, CALML5, CCNO, CD86, CERK, CIRSR, CRISPLD2, CSF1, CTSV, CYP4B1, DHRS3, DQX1, DSC2, DSP, DUSP4, ECHDC3, EFNB2, ENC1, ERVK3-1, ETV7, EXOC3L4, F3, FAM3C, FASN, FLRT2, GAS2L2, GJA1, GJB5, GTPBP8, HMCN1, HOXA5, HOXC13, HSD17B7, ICAM1, IFNGR2, INPP1, IRX4, KCP, KLF3, KLHL23, KRT17, KRT5, KYNU, L1CAM, LGALS9, LIPE, LMTK3, LOXL2, LSMEM1, MAT2A, MEIS3, MMP24, MND1, MT-CYB, MT-ND3, MYC, MYL7, NABP1, NAMPT, NBPF20, NCDN, NIPAL4, NKX2-8, NOL6, NR4A1, NRP2, P2RY6, PADI3, PCDH7, PCOLCE, PDIA5, PGLYRP3, POLR1A, POLR2A, POP1, PPFIA3, PRKCE, PRKCG, PSAPL1, PSRC1, PTGS1, PXYLP1, RBPMS, RDH16, RFXAP, RGS3, RILPL2, RTP4, SALL4, SETD7, SH2D3A, SH3TC2, SHB, SIPA1, SLC25A28, SLC35B3, SLC35D1, SLC38A2, SLC39A10, SLC9A9, SLURP2, SMIM3, SPINDOC, SPNS2, SPOCD1, SPON2, SPRY4, SREBF1, STX1A, TAF1A, TBPL1, TEX22, THBS1, TMC5, TOX2, TRIM25, TSC22D1, ULBP3, USP43, YEATS4, ZFP42, ZNF121, ZNF227, ZNF304, ZNF37A, ZNF750, ZNF778, ZXDB
Column: aging-16-205749-s007.xlsx-Sheet1-Unnamed_5

Genes (112): ABCA1, AMH, ANXA10, AOC3, APOBEC3A, ARHGEF3, ARL8A, ATOSB, C11orf68, C11orf91, CAMK1G, CDK5RAP3, CEACAM6, CFAP45, CLDN6, CNIH2, CREB5, CSF3, CTSW, CXCL1, CXXC5, DNAJB1, DNMBP, DOK3, DUSP16, DYNLT4, E2F5, EDN1, EGR3, EID3, EIF5, FAM110C, FBXO32, FSTL3, FUT3, GCNT1, GPBP1, H2BC5, IKZF2, IL17C, IL6, IRAK2, IRF1, KCNK5, KIAA1958, KLF9, LEKR1, LGALS7B, LHFPL2, LRAT, LRIG2, LYN, MAFB, MAP3K14, MASP2, MATR3, MBIP, MED18, MEPCE, MID1IP1, MRPS24, MTF2, MVK, MYD88, NCOA7, NFIL3, NR4A3, PAGR1, PER1, PEX13, PGBD5, PI4K2A, PLEKHA6, PPIF, PRSS8, PTGER4, PTGS2, PTK2B, RAB12, RFFL, RNF169, RNF19B, RTN4R, S1PR5, SERTAD1, SESN1, SH2B2, SH2B3, SH3RF1, SIRPB2, SLC52A1, SLPI, SMAD6, SOX7, STC2, STK17B, SUSD6, TENT5B, TIPARP, TMCC1, TMEM150A, TNFAIP8, TNFRSF12A, TNK1, TTC9, TTK, TUBB2A, TXNIP, UCN2, UPK2, ZNF775, ZNHIT2
Column: aging-16-205749-s007.xlsx-Sheet1-Unnamed_6

Genes (404): ABCA1, ABHD12B, ACSM3, ACTB, ADA, ADGRF1, ADM2, ADPRM, AFTPH, AIMP2, AK6, AKAP13, AMBRA1, AMH, ANKHD1, ANXA10, AOC3, APOBEC3A, ARC, AREG, ARHGAP5, ARHGEF3, ARID4A, ARID4B, ARK2N, ARL5B, ARL8A, ARMC5, ATF2, ATOSB, ATP8B1, B3GNT2, BICRAL, BLNK, BMAL1, BNIP1, BTBD19, C11orf68, C11orf91, C14orf132, C15orf62, C2orf15, C6orf136, CALML5, CAMK1G, CAMK2A, CAVIN3, CCDC186, CCNO, CD86, CDK17, CDK5RAP3, CDR2, CDYL, CEACAM6, CENPC, CEP170, CEP44, CERK, CFAP45, CHAC1, CHAC2, CIRSR, CLDN6, CLK4, CNIH2, CREB5, CRISPLD2, CRY1, CSF1, CSF3, CTSV, CTSW, CXCL1, CXXC5, CYB561D2, CYP4B1, DENND4C, DHRS3, DHRS9, DNAJB1, DNMBP, DOK3, DQX1, DSC2, DSP, DUSP16, DUSP4, DYNLT4, DYRK2, E2F5, ECHDC3, EDN1, EFNB2, EGR3, EID2, EID3, EIF5, ELF1, EMSY, ENC1, EPB41, ERVK3-1, ETV7, EXO5, EXOC3L4, EXOSC4, F3, F8A1, FAM110C, FAM3C, FASN, FBXO32, FCHSD2, FGF17, FLI1, FLRT2, FOXJ1, FOXK2, FOXN2, FRK, FSTL3, FUT3, FUT8, GAS2L2, GCNT1, GJA1, GJB5, GNA13, GPATCH4, GPBP1, GTPBP8, GZMB, H1-0, H2BC5, HCN3, HECA, HMCN1, HNRNPAB, HOXA5, HOXC13, HSD17B7, ICAM1, IER5L, IFNGR2, IGF2BP3, IKZF2, IL17C, IL20, IL23A, IL6, INPP1, INTS5, IRAK2, IRF1, IRX4, JADE3, JMY, KCNK5, KCP, KHDC4, KIAA1958, KLF12, KLF3, KLF9, KLHL23, KRT17, KRT5, KYNU, L1CAM, LCOR, LEKR1, LGALS7B, LGALS9, LGR4, LHFPL2, LIPE, LMTK3, LNX2, LOXL2, LPAR3, LRAT, LRIG2, LSMEM1, LYN, LYSMD3, MAFB, MAP3K14, MAP3K5, MAPK6, MASP2, MAT2A, MATR3, MB21D2, MBIP, MED18, MEIS3, MEPCE, MID1IP1, MIER1, MMP24, MN1, MND1, MRPL57, MRPS24, MRTO4, MT-CYB, MT-ND3, MTF2, MVK, MYC, MYD88, MYL7, NABP1, NAMPT, NAT1, NBPF20, NCDN, NCK1, NCOA2, NCOA7, NFIL3, NIP7, NIPAL4, NKX2-8, NOL6, NR4A1, NR4A3, NRP2, P2RY6, PABIR1, PADI3, PAGR1, PBDC1, PCDH7, PCOLCE, PDE5A, PDIA5, PELI1, PER1, PEX13, PGBD5, PGLYRP3, PHACTR2, PHF13, PHF21A, PHF3, PI4K2A, PIH1D2, PIK3C2B, PIK3R3, PLCB2, PLEKHA6, PLLP, PNO1, PNPLA3, PODXL2, POLR1A, POLR2A, POLR2L, POP1, PPFIA3, PPFIA4, PPIF, PPP1R27, PPTC7, PRC1, PRDM10, PRKCE, PRKCG, PRSS8, PSAPL1, PSRC1, PTGER4, PTGS1, PTGS2, PTK2B, PXYLP1, RAB12, RAB30, RAB8B, RAPGEF5, RBM47, RBPMS, RDH16, REV1, RFFL, RFXAP, RGS3, RICTOR, RILPL2, RNF169, RNF19B, RNF224, RNF38, RORA, RRP9, RSF1, RSPRY1, RTN4R, RTP4, S1PR5, SALL4, SASH1, SEC24A, SEC24B, SEC24D, SERTAD1, SESN1, SETD7, SETMAR, SF3B4, SH2B2, SH2B3, SH2D3A, SH3RF1, SH3TC2, SHB, SIPA1, SIRPB2, SLC11A1, SLC25A28, SLC25A30, SLC25A45, SLC2A3, SLC35B3, SLC35D1, SLC38A2, SLC39A10, SLC52A1, SLC9A9, SLPI, SLURP2, SMAD6, SMIM3, SNRNP48, SOX7, SPATA13, SPINDOC, SPNS2, SPOCD1, SPON2, SPOPL, SPRY4, SREBF1, SRGAP2, SRM, STC2, STK17B, STX1A, SUSD6, TAF1A, TBPL1, TENT5B, TEX22, TFPI2, THBS1, TIMM8B, TIPARP, TLE4, TMC5, TMCC1, TMEM150A, TMEM161B, TMEM263, TMF1, TNFAIP8, TNFRSF12A, TNK1, TOE1, TOX2, TP53I3, TRIM23, TRIM25, TRMT6, TSC22D1, TSSC4, TTC9, TTK, TUBB2A, TXNIP, UBE2H, UCN2, ULBP3, UPK2, UQCC4, USP43, USP6NL, UTP3, WHAMM, YEATS4, ZFP42, ZNF121, ZNF181, ZNF189, ZNF227, ZNF304, ZNF37A, ZNF750, ZNF775, ZNF778, ZNF8, ZNHIT2, ZXDB
Column: aging-16-205749-s008.xlsx-Sheet1-Supplementary_Table_8_155_genes_in_the_co-administration_group_normal_group_and_model_group_had_distinct_differences_in_gene_expression; aging-16-205749-s008.xlsx-Sheet1-Unnamed_23

Genes (404): ABCA1, ABHD12B, ACSM3, ACTB, ADA, ADGRF1, ADM2, ADPRM, AFTPH, AIMP2, AK6, AKAP13, AMBRA1, AMH, ANKHD1, ANXA10, AOC3, APOBEC3A, ARC, AREG, ARHGAP5, ARHGEF3, ARID4A, ARID4B, ARK2N, ARL5B, ARL8A, ARMC5, ATF2, ATOSB, ATP8B1, B3GNT2, BICRAL, BLNK, BMAL1, BNIP1, BTBD19, C11orf68, C11orf91, C14orf132, C15orf62, C2orf15, C6orf136, CALML5, CAMK1G, CAMK2A, CAVIN3, CCDC186, CCN3, CCNO, CD86, CDK17, CDK5RAP3, CDR2, CDYL, CEACAM6, CENPC, CEP170, CEP44, CERK, CFAP45, CHAC1, CHAC2, CIRSR, CLDN6, CLK4, CNIH2, CREB5, CRISPLD2, CRY1, CSF1, CSF3, CTSV, CTSW, CXCL1, CXXC5, CYB561D2, CYP4B1, DENND4C, DHRS3, DHRS9, DNAJB1, DNMBP, DOK3, DQX1, DSC2, DSP, DUSP16, DUSP4, DYNLT4, DYRK2, E2F5, ECHDC3, EDN1, EFNB2, EGR3, EID2, EID3, EIF5, ELF1, EMSY, ENC1, EPB41, ERVK3-1, ETV7, EXO5, EXOC3L4, EXOSC4, F3, FAM110C, FAM3C, FASN, FBXO32, FCHSD2, FGF17, FLI1, FLRT2, FOXJ1, FOXK2, FOXN2, FRK, FSTL3, FUT3, FUT8, GAS2L2, GCNT1, GJA1, GJB5, GNA13, GPATCH4, GPBP1, GTPBP8, GZMB, H1-0, H2BC5, HCN3, HECA, HMCN1, HNRNPAB, HOXA5, HOXC13, HSD17B7, ICAM1, IER5L, IFNGR2, IGF2BP3, IKZF2, IL17C, IL20, IL23A, IL6, INPP1, INTS5, IRAK2, IRF1, IRX4, JADE3, JMY, KCNK5, KCP, KHDC4, KIAA1958, KLF12, KLF3, KLF9, KRT17, KRT5, KYNU, L1CAM, LCOR, LEKR1, LGALS7B, LGALS9, LGR4, LHFPL2, LIPE, LMTK3, LNX2, LOC728743, LOXL2, LPAR3, LRAT, LRIG2, LSMEM1, LYN, LYSMD3, MAFB, MAP3K14, MAP3K5, MAPK6, MASP2, MAT2A, MATR3, MB21D2, MBIP, MED18, MEIS3, MEPCE, MID1IP1, MIER1, MMP24, MN1, MND1, MRPL57, MRPS24, MRTO4, MTF2, MVK, MYC, MYD88, MYL7, NABP1, NAMPT, NAT1, NBPF20, NCDN, NCK1, NCOA2, NCOA7, NFIL3, NIP7, NIPAL4, NKX2-8, NOL6, NPIPA6, NR4A1, NR4A3, NRP2, P2RY6, PABIR1, PADI3, PAGR1, PBDC1, PCDH7, PCOLCE, PDE5A, PDIA5, PELI1, PER1, PEX13, PGBD5, PGLYRP3, PHACTR2, PHF13, PHF21A, PHF3, PI4K2A, PIH1D2, PIK3C2B, PIK3R3, PLCB2, PLEKHA6, PLLP, PNO1, PNPLA3, PODXL2, POLR1A, POLR2A, POLR2L, POP1, PPFIA3, PPFIA4, PPIF, PPP1R27, PPTC7, PRC1, PRDM10, PRKCE, PRKCG, PRSS8, PSAPL1, PSRC1, PTGER4, PTGS1, PTGS2, PTK2B, PXYLP1, RAB12, RAB30, RAB8B, RAPGEF5, RBM47, RBPMS, RDH16, REV1, RFFL, RFXAP, RGS3, RICTOR, RILPL2, RNF169, RNF19B, RNF224, RNF38, RORA, RRP9, RSF1, RSPRY1, RTN4R, RTP4, S1PR5, SALL4, SASH1, SAXO3, SEC24A, SEC24B, SEC24D, SERTAD1, SESN1, SETD7, SETMAR, SF3B4, SH2B2, SH2B3, SH2D3A, SH3RF1, SH3TC2, SHB, SIPA1, SIRPB2, SLC11A1, SLC25A28, SLC25A30, SLC25A45, SLC2A3, SLC35B3, SLC35D1, SLC38A2, SLC39A10, SLC52A1, SLC9A9, SLPI, SLURP2, SMAD6, SMIM3, SNRNP48, SOX7, SPATA13, SPINDOC, SPNS2, SPOCD1, SPON2, SPOPL, SPRY4, SREBF1, SRGAP2, SRM, STC2, STK17B, STX1A, SUSD6, TAF1A, TBPL1, TENT5B, TEX22, TFPI2, THBS1, TIMM8B, TIPARP, TLE4, TMC5, TMCC1, TMEM150A, TMEM161B, TMEM263, TMF1, TNFAIP8, TNFRSF12A, TNK1, TOE1, TOX2, TP53I3, TRIM23, TRIM25, TRMT6, TSC22D1, TSSC4, TTC9, TTK, TUBB2A, TXNIP, UBE2H, UCN2, ULBP3, UPK2, UQCC4, USP43, USP6NL, UTP3, WHAMM, YEATS4, ZFP42, ZNF121, ZNF181, ZNF189, ZNF227, ZNF304, ZNF37A, ZNF750, ZNF775, ZNF778, ZNF8, ZNHIT2, ZXDB
Column: aging-16-205749-s008.xlsx-Sheet1-Unnamed_1

Paper: PMC11087097 (part 3 of 3)
